Gene lists read by software from the paper's tables and supplementary files (Rummagene). Names were converted to human gene symbols, whatever the organism studied; row order is not kept.

Genes (110): CDK17, CAB39, RNF152, FAF1, CTDSPL2, RELN, PPP2R5C, PRRX1, RBPMS, NFAT5, EPS8, NAIP, SH3RF1, FER, NPAS3, PLXNA2, NUS1, APOLD1, BCL2, MCTP1, RAB10, ITGA9, PREX1, PCSK5, DYRK1A, SMAD1, JAK2, APP, ITGA6, CDK5RAP2, STK39, TAOK1, FMNL2, MCF2L, SIPA1L3, RBPJ, PTPRE, RHOJ, MAPK8, ADAM10, RPS6KA2, FERMT2, PECAM1, ARHGEF7, SPRED2, FLNB, MACF1, CAPZA1, BCL6, CAMK1D, SRGAP2, MYO1B, RTN4, ZFP36L1, SEMA6A, SLIT3, USP9X, CIT, CREBBP, VEGFC, AKAP12, SYK, ASPM, ATM, EMB, BRCA1, DACH1, PDGFC, SPRED1, RUNX1, DAAM2, STIM1, MGAT5, SPG11, PTPRC, PTK2B, PCM1, EPAS1, PLXNA4, DISC1, PLCG2, FYN, PTEN, ANO6, ARHGAP18, BIRC6, PAFAH1B1, CR1, MYH9, ABCA1, FLT1, SRPX2, EZH2, RASGRF2, MAPK1, FUS, BRIP1, SLC12A2, FNIP1, MMRN1, CBL, PELI1, SMG1, CCM2, KALRN, ZSWIM6, PKD2, ARHGAP6, ALOX5, ACTN1
Column: mmc1.xlsx-ST_6-Unnamed_57
Caption: Multimedia component 1

Genes (118): GRB2, ARID2, EPB41L3, ATAD5, CDC42SE2, FERMT2, ACVR1C, APOLD1, FRYL, PDGFC, SNX6, RPS6KA2, SRPX2, CD247, BUB1B, ATP9A, DENND1A, MERTK, SEC14L1, TBC1D14, ENG, ASPM, ARHGAP18, VAV3, CLEC7A, SULF1, RALGAPA2, STOX2, PRKCH, FBXL5, CAMK1D, MGAT5, ACAP2, EDA, ZNF521, MAP1B, CNOT1, ACTR2, DENND4C, NRP2, PREX1, DAAM2, SEMA6A, SEMA3A, RASA1, RBPJ, PTPN2, BCL11B, POSTN, B2M, TAOK1, ROCK1, CTDSPL2, NKAIN2, APP, DIP2B, ST6GAL1, PAK2, EPAS1, SYK, CBL, AGTPBP1, ERC1, AP3B1, ARHGEF7, NKTR, MACF1, MAPK14, CAB39, SMAD1, NFAT5, SEMA5A, PDE4D, KIT, SMAD6, SNX13, TAOK3, KALRN, GRK5, CIT, RELN, PTK2B, FARP1, MYO1F, SOS1, BCL2, CAPZB, SLIT2, EZH2, EFNB2, MGLL, BRCA1, ERG, PLXNA2, GRB10, IGF1, SPRED1, PHLDB1, ZEB2, SRGAP2, BRIP1, PARD3, IFI16, MTSS1, PIP4K2A, HTT, PDGFRB, RNF152, PLCG2, AKAP12, DACH1, PAFAH1B1, RAP1A, VEGFC, RUNX1, BCAS3, HECW2, PCSK5
Column: mmc1.xlsx-ST_6-Unnamed_58
Caption: Multimedia component 1

Genes (114): ABCC9, CCND3, SYK, HERC1, CCDC88A, DNM2, HECW2, PTK2B, RREB1, HEG1, PDE1C, RELN, IQSEC1, SMOC2, ALOX5, PLXNA2, NRP2, PACSIN2, RAPGEF6, SEMA3D, PDE4D, MYCBP2, PSEN1, ARID2, ADAM10, FBXO11, PKN2, SH3RF1, ARHGAP6, ERG, SIPA1L1, PAK2, PDGFC, RASGRP3, ATXN2, AP3B1, FLNB, CNOT1, PLA2G5, ARHGAP18, EPAS1, RAPGEF1, CTDSPL2, FLRT2, ELK3, SOS2, FLT1, DISC1, FANCI, CHST11, PLSCR4, HNRNPA2B1, SEMA3A, TAOK3, KALRN, PAFAH1B1, SMAD1, C2CD5, PRRX1, ATP2B1, VWF, CBFB, TAOK1, ITGA1, SPRED1, SMAD6, STARD13, BRWD1, PCSK5, NAIP, ATM, SNX9, CAMK1D, ERC1, PTPRC, ASPM, RPS6KA2, PTPRB, RAB7A, SEMA5A, FYN, ZFP36L1, MAP1B, GUCY1A2, IGF1, PREX1, DGKD, ADAMTS12, RBPJ, APP, AGTPBP1, EZH2, PKD2, CLMN, CAB39, PECAM1, ADAM12, TCF7L1, SPTLC2, HAS1, CD247, USP9X, DOCK11, CBL, APOLD1, SULF1, KDM6A, VAV3, TBC1D22A, RAP1A, PRKCB, DAAM2, MACF1, IKBKB
Column: mmc1.xlsx-ST_6-Unnamed_59
Caption: Multimedia component 1

Genes (118): EHBP1, CAT, PDE8A, HTT, CLASP1, SH3RF1, FLNB, ALOX5, PDE4D, PDGFC, STK39, RELN, HIF1A, PACSIN2, FARP1, PSEN1, PTPRC, ATF6, RNF213, DNM2, ZNF521, DACH1, PLXNA4, FOXK2, ITGA9, CREBBP, SEMA6A, MACF1, TANC2, MAP3K3, SPRED2, IQSEC1, PAK2, SOS1, VEGFC, BRCA1, APOLD1, DLC1, PIK3R3, ITGA1, FRYL, SRGAP2, BCL11B, DOCK5, PIK3R5, EZH2, MAP1B, IRS2, IQGAP1, ARHGAP42, CUL3, SMAD1, RHOJ, CBL, IRAK3, CLMN, PLCG2, CDK5RAP2, ERG, FYN, SLIT2, KALRN, VAV3, PARD3, SETX, ACTR2, PTK2B, PARP14, ZFHX3, CTDSPL2, CAMK1D, RASGRF2, ZSWIM6, ARID2, CCM2, ETS1, PRKCB, USP9X, ADIPOR2, SNX2, CAPZB, MCF2L, ASPM, HEG1, PTPN2, STAT4, ITSN2, ARHGEF7, CDC27, TAB2, ATXN1, HECW2, RB1, PTPRE, TAOK3, NRP2, CGNL1, ITGA6, PGM5, MTSS1, SEMA3D, SLIT3, PECAM1, AKAP12, BTNL9, POSTN, PTEN, EML4, FNIP1, CAB39, ARHGAP18, PRKDC, DOCK8, RBPJ, ATP9B, CCND3, SYK, SPRED1
Column: mmc1.xlsx-ST_6-Unnamed_60
Caption: Multimedia component 1

Genes (114): AP3B1, PPFIBP1, CLMN, PTPRE, HEG1, SMOC2, FYN, ETS1, MECOM, CCM2, VAV3, PTK2B, FUS, CAMK1D, CTDSPL2, C2CD5, GHR, SEMA5A, VEGFC, HTT, KIAA1217, ROCK1, DGKD, MMRN1, TAF15, EZH2, GRB2, DIP2A, SEMA6A, CLEC7A, SMCHD1, APOLD1, CBFB, MGLL, PACSIN2, PTPN14, SPG11, COL4A2, ASPM, RELN, ATR, ADAM10, SLIT3, BCL2, CLASP1, SMAD1, ARID2, APP, EGFLAM, PLCG2, DAAM2, BRCA1, SYK, CUL3, ANGPTL4, DLC1, STK39, IRAK3, LRBA, RPS6KA2, RB1, PTPRS, ARHGAP6, CHST11, FRYL, IQGAP1, CEP152, AGTPBP1, TBC1D5, TBCK, PTPRC, RFTN1, RUNX1, KALRN, SEC14L1, IRS2, ENG, MAPK14, PRRX1, ATM, CDK19, CCNY, MAP1B, ACVR1C, ITPR1, CBL, PRKDC, ANLN, NFE2L2, PHACTR2, DISC1, GIGYF2, HIVEP3, JAK2, SH2B3, PSEN1, PARD3, B2M, CDK5RAP2, HERC1, STOX2, SIPA1L1, USP9X, PDGFRB, SRPX2, ACTR2, ABR, NFAT5, ITCH, ROCK2, SEMA3A, PLXNA2, RHOJ, PECAM1
Column: mmc1.xlsx-ST_6-Unnamed_61
Caption: Multimedia component 1

Genes (113): ARHGAP18, ATF6, B2M, UBE2K, FGD4, MECOM, RREB1, BCAS3, PLA2G5, SYK, DNM2, AKAP12, SPRED2, PARD3, CBL, IKBKB, LRRK2, NRP2, ARHGAP15, RTN4, ACTR2, CKAP5, IQGAP1, HNRNPA2B1, CYRIB, HOOK2, RPS6KA2, CELF1, PTPRB, AGTPBP1, SLIT3, ARID2, DENND4C, PIP4K2A, SLC12A2, JAK2, RELN, ZNF521, ARHGEF7, PIK3R3, PLXNA2, MYO1F, COL4A1, CCDC88A, NIPBL, PDE1C, DGKD, ETS1, DOCK5, MYH9, ADAMTS12, SMAD6, ZBTB20, PLCG2, EPS8, NFAT5, FLT1, PRKCB, BIRC6, SLIT2, SPRED1, ADAM10, SULF1, FYN, BCL11B, DOCK8, RERE, CNTRL, CEP192, DOCK2, ASAP1, RHOJ, ROCK1, GIGYF2, CLASP1, ITSN2, PRKD1, MYCBP2, ENG, EGFLAM, RAP1A, FERMT2, SEMA6A, ASAP2, KATNBL1, SH3RF1, SRPK2, PHACTR4, DKK2, ROCK2, CREBBP, RAPGEF1, DLC1, CLEC7A, GJA5, RAB10, SEMA3A, DIAPH2, ITGA6, VWF, ATM, SLA, SRGAP2, APP, IKZF1, BRIP1, SEMA3D, PTK2B, ASPM, CCND3, GRB2, BCL2, CAMK1D
Column: mmc1.xlsx-ST_6-Unnamed_62
Caption: Multimedia component 1

Genes (113): RAPGEF1, IQGAP2, HEG1, ENG, BCL2, CDK5RAP2, SEMA3A, APP, SEMA6A, SSH2, DOCK10, AKAP10, ITSN1, RTN4, USP9X, MAP2K1, CNOT1, LIMS1, COL4A2, JAK2, EPB41L3, COLEC12, PIP4K2A, CCM2, PTEN, ATR, CAT, PDE4D, ATF6, RALGAPA2, CR1, SYK, PIK3C2A, BRCA1, CBL, VEGFC, ITGA6, CCDC88A, TSHZ2, SNX6, AKAP12, CYRIB, EPS8, RASGRF2, EMB, RB1, ETV6, PRKCA, CUL3, SMAD1, TAOK1, STAB1, NKTR, CCND3, PTPN2, HERC1, BCL11B, CLEC7A, CDK19, HIP1, SRPX2, PRKCH, PRKCB, MYH9, SH2B3, PREX1, CLASP1, IQGAP1, FYN, VPS13D, SMOC2, ATRN, DNM2, ASPM, PLXNA4, FLT1, RELN, DAAM2, PLSCR4, PDE1C, PTPN14, NAIP, FNIP1, RPS6KA2, LRRK2, B2M, AGTPBP1, PDGFRB, SLC12A2, FLRT2, RNF144B, DOCK8, SEMA3D, ROCK1, GRB10, PTPRC, NUS1, CDK17, ANLN, KNTC1, CEP350, MECOM, IFI16, CAPZB, STK39, MAP1B, SIPA1L3, ATM, MYCBP2, DOCK5, LDLRAD4, DYRK1A, MYO9B
Column: mmc1.xlsx-ST_6-Unnamed_63
Caption: Multimedia component 1

Genes (118): FER, VAV3, ZDHHC14, DOCK8, LDLRAD3, PTPRC, PAFAH1B1, BUB1B, COL4A2, SEMA6A, ITGA6, NKTR, FGD4, PIP4K2A, RBPJ, PDE4D, PTPRB, NR3C1, CR1, GRB10, PUM2, ENG, RAP1A, SMAD1, RNF149, VEGFC, RBPMS, PACSIN2, CAMK1D, DENND4C, CBL, LRBA, DYRK1A, MTSS1, ATR, CLEC7A, JAK2, CD163L1, ABLIM3, NAIP, PDGFRB, PCSK5, SPG11, RPS6KA2, APP, PLXNA4, MYH9, DNM2, SULF1, BRWD1, VPS13C, SLC12A2, ABR, DOCK10, ALOX5, ROCK1, ARHGEF7, LRRK2, CCND3, BCL11B, FRMD6, RASGRP3, GRK5, UACA, ADAM10, CCDC88A, EPB41L3, PECAM1, SPRED2, DEK, B2M, PTEN, TAOK3, ITGA9, CUL3, PPP1R12A, CDK5RAP2, PRKCH, STIM1, IQGAP1, BTNL9, RFTN1, HTT, MYCBP2, SKAP1, MAP3K3, FLT1, PTK2B, SOS1, LDLRAD4, HIP1, IRAK3, HECW2, FLRT2, GTF2I, ATM, CCM2, LSM14A, EPAS1, PTPRS, FYN, PRKCA, EDA, MAP1B, ITPR1, SEMA3A, SOS2, PHACTR4, SMAD6, CIT, PRKCB, PTPRE, EZH2, TAOK1, VSIG4, AGTPBP1, ITGA1, SEMA3D
Column: mmc1.xlsx-ST_6-Unnamed_64
Caption: Multimedia component 1

Genes (111): GRB10, ZDHHC14, EFNB2, CKAP5, PLA2G5, TTC17, VEGFC, ZNF704, PDE4D, ETS1, CBL, CNOT1, SEC14L1, PAK2, LRRK2, CAPZB, FLT1, RUNX1, CDC42SE2, DIP2A, PLCG2, PECAM1, FNIP1, IQGAP2, ARID2, CREBBP, B2M, JAK2, GRB2, IFI16, PPARG, RNF144B, CTSB, PSEN1, ADAMTS12, CAB39, ITCH, FER, CNTRL, ITGA1, PPP2R5C, RERE, SPRED1, ATM, MAP2K1, RREB1, ZFP36L1, DAAM2, CCNY, BARD1, BTNL9, RGS6, CTBP2, DKK2, SEMA5A, MAPK1, LYVE1, WAC, FYN, PDGFC, BCL11B, ITSN2, PTPRC, PTPRS, SEMA6A, SRGAP2, PIP4K2A, MECOM, DNM2, BCAS3, ROCK1, DOCK8, SMAD1, PARD3, LDLRAD4, RGS5, PLXNA4, USP9X, ERC1, USP33, DYRK1A, SRPX2, APP, CIT, CCDC88A, KALRN, CLASP1, RPS6KA2, EHMT1, EDA, VAV3, MTDH, PDGFRB, FERMT2, ITGA9, DOCK5, ADAM10, TSHZ2, RB1, KDM6A, RAPGEF1, KIT, TCF7L1, EZH2, SMCHD1, RELN, FMNL2, PCSK5, SKAP1, MBNL1, CEP350
Column: mmc1.xlsx-ST_6-Unnamed_65
Caption: Multimedia component 1

Genes (112): ADAM10, DNM2, CCNY, PECAM1, RABGEF1, CDK5RAP2, PLCG2, LYVE1, ENG, EPC2, VEGFC, PTK2B, MYH11, AKAP12, ATM, PARVA, DACH1, RNF111, FYN, MACF1, VMP1, SIPA1L3, FNIP1, TBC1D1, MAP2K1, CLASP1, EZH2, MAPK14, MYH9, MAP3K3, ETS1, CD96, AP2A2, SETX, RIN3, SMAD6, SEMA6A, SMCHD1, PRKCH, SPECC1L, SULF1, CCND3, PPP1R12A, PIP4K2A, MAPK1, PDE4B, KIT, CCDC88A, BIRC6, RTN4, PPP2R5C, PLXNA2, HTT, SPRED1, PDE1C, PTPRS, ANK3, RERE, RHOJ, PSEN1, FMN1, B2M, EGFR, EPB41L3, MAN2A1, VAV3, DIP2A, LIMS1, KALRN, DENND1A, EPAS1, PDE4D, ITGA1, STAT4, ASPM, ERC1, RNF149, SEC14L1, IQGAP2, STOX2, RBPJ, SLC12A2, IQGAP1, FLRT2, BCAS3, RALGAPA2, ADIPOQ, JAK2, MCF2L, LDLRAD4, PAFAH1B1, CUL3, PLA2G5, LRRK2, FARP1, RNF152, ADRA1A, CTBP2, VWF, ITCH, IKBKB, PTEN, UACA, SH3RF1, CLEC7A, ERG, ABCC9, XPO1, PRKCB, SYK, TUBGCP3, CBL
Column: mmc1.xlsx-ST_6-Unnamed_66
Caption: Multimedia component 1

Genes (119): GIGYF2, EZH2, RERE, CREBBP, ATAD5, NR3C1, LRRK2, IRAK3, IQGAP1, PECAM1, KIAA1217, CHL1, JARID2, CCDC88A, EXOC4, LDLRAD4, ARHGEF7, ZFHX3, SPG11, BCL11B, FYN, ETS1, MAP3K3, PCSK5, DISC1, MGLL, STX3, MAPK14, PDE3B, RAP1A, ZFP36L1, RAPGEF1, MAP2K1, CIT, JAK2, PTEN, SMAD6, MAP1B, DIP2B, CLTC, VAV3, MACF1, GRB2, ENG, PLCG2, SYK, DIP2A, CEP152, AOAH, FLT1, ATG7, EMB, CCND3, SAMHD1, SNX9, NRP2, SEMA5A, ITGA6, ARID5B, KYNU, FRYL, CLEC7A, GJA5, NCOR2, PTK2B, PHACTR2, SH2B3, MAPK1, ARHGAP42, RTN4, SMAD1, MAPKAP1, SORT1, CTSB, SIPA1L1, SLIT3, HEG1, SOS1, PAK2, SSH2, SMCHD1, IFI16, DYRK1A, PTPN14, RPS6KA2, DNM2, TSHZ2, B2M, BRCA1, EGFR, ALOX5, PRKCB, VPS13D, PIP4K2A, REV3L, RASGRP3, CD96, NFAT5, APP, PRKCH, DGKD, BUB1B, BCAS3, MTSS1, VEGFC, NUS1, USP9X, HIVEP3, ATM, HTT, ADAM12, BCL6, ZNF704, MAPK8, IKBKB, HIF1A, RUNX1, ABHD5, KALRN
Column: mmc1.xlsx-ST_6-Unnamed_67
Caption: Multimedia component 1

Genes (118): PTPRB, ADAM10, CREBBP, MRC1, ABR, PAK2, ITCH, EZH2, CEP350, LARP4B, KALRN, DIP2B, NCAPG2, PLCG2, FLT1, GJA5, BIRC6, DIP2A, PARP8, PRKCB, CDK5RAP2, PPP2R5C, LYVE1, IRAK3, BCL2, CTBP2, RNF213, RBPJ, NIPBL, ATP8B4, DKK2, PTPRC, DOCK5, ASH1L, IL1R1, GRB10, ABCC9, SYK, RAB10, DNM2, VAV3, SOS1, ZNF207, EDA, PIK3R3, PPARG, ZNF521, NSMCE2, SKAP1, PBX3, CLMN, CYRIB, ADIPOQ, ABHD5, SH2B3, CHST11, PRKCH, MAPK1, SLC12A2, SEMA5A, BUB1B, TANC2, NBEAL1, DISC1, DOCK10, COL4A1, TAOK1, ADIPOR2, RELN, SRGAP2, PLXNA2, BCL11B, ELK3, DAAM2, FAF1, COLEC12, HECW2, ALOX5, MAP3K3, MACF1, FAM13A, HEG1, PAFAH1B1, PSEN1, MAP2K1, ABLIM3, UACA, ETS1, SMAD6, KIRREL3, LDLRAD4, SH3RF1, DOCK11, CNTLN, HERC1, SPRED1, PTPN14, PTPRE, ITPR1, SORT1, SEC14L1, GRB2, NRP2, PHACTR4, RTN4, CAB39, HIF1A, MAPK14, ATM, FYN, MVB12B, EGFR, JAK2, ACVR1C, ATG7, SEMA3A, USP33, EPB41L3
Column: mmc1.xlsx-ST_6-Unnamed_68
Caption: Multimedia component 1

Genes (117): TAOK3, CAB39, AGTPBP1, COL4A1, UBE2K, MAPK1, PRKCB, DLC1, PTPN14, PTK2B, SH3RF1, EFNB2, ITCH, EMB, CAMK1D, ZNF704, HIP1, MECOM, ETV6, ENG, SMAD6, RAPGEF1, MAPKAP1, GRB10, HIF1A, USP9X, SOS1, SOX5, CUL3, RUNX1, PSEN1, IL1R1, MMRN1, NFE2L2, DKK2, RAP1A, ITPR1, RELN, HECW2, VAV3, RNF111, LDLRAD4, PLSCR4, ATM, PAK2, IQGAP1, PDE4B, HEG1, USP33, NIPBL, SEMA6A, TCF7L1, STK39, ETS1, ADRA1A, HERC1, PAFAH1B1, RNF144B, CHST11, KALRN, MAP3K3, ITGA6, NSD1, FAM111A, DOCK10, ANGPTL4, VEGFC, APOLD1, SYK, ROCK1, ITGA1, DIP2B, DISC1, LRRK2, FNIP1, BRCA2, MERTK, COL4A2, PXDN, ARHGAP42, CTBP2, DNM2, APP, ANK3, PREX1, ATP8B4, FLRT2, FYN, MAPK14, PRKCH, MSR1, B2M, PARP8, DGKD, CNTRL, PACSIN2, DOCK11, ACACB, TTC17, NRXN1, IGF1, MYCBP2, MGAT5, NRP2, BTNL9, EZH2, JAK2, PITPNC1, NUS1, CELF1, DOCK8, ATAD5, BCL2, PPP2R5C, PTPRC, PTPRB, DACH1
Column: mmc1.xlsx-ST_6-Unnamed_69
Caption: Multimedia component 1

Genes (114): XKR4, USP15, FANCI, MYO5A, ABCC9, PIP4K2A, TANC2, CHL1, CUL3, ADRA1A, ARID2, JAK2, ANK3, PTPRB, PHIP, COL4A1, DKK2, FARP1, EZH2, MERTK, KDM6A, FCHSD2, EDA, USP33, NFATC3, CHST15, ARHGAP15, ROCK2, HECW2, SMAD1, MYH9, ALOX5, PTPRC, SLIT3, SPRED1, DGKD, PLXNA4, ITGA1, MANBA, HTT, RELN, CBL, MYH11, SKAP1, FOXO1, ETV6, NRXN3, MGAT5, RAP1A, EGFLAM, PTK2B, HEG1, MAPKAP1, RNF144B, PPP2R5C, ZFP36L1, DOCK10, ETS1, IL1R1, CLEC7A, NFE2L2, NUS1, NRXN1, RHOJ, DISC1, PTPRE, SMAD6, HIVEP3, IQSEC1, MAPK14, ASPH, MAP2K1, VEGFC, FERMT2, ARHGEF7, MCTP1, MCF2L, B2M, BCL6, ITGA6, MAPK1, EFNB2, FAF1, FYN, PAK2, BCAS3, LRRK2, EPB41L3, CD96, NRP2, EMB, ITSN2, CLMN, LDLRAD4, RB1, KYNU, RAPGEF1, BIRC6, PAFAH1B1, PARD3, CCNY, PRKCB, PRKD1, APP, ABCA1, BRIP1, MAPK8, DIAPH2, SEMA3A, SDCCAG8, CTSB, NAIP, DIP2A, ARHGAP6
Column: mmc1.xlsx-ST_6-Unnamed_70
Caption: Multimedia component 1

Genes (112): MAPK1, DKK2, ARID2, SRPK2, PRKCB, NUS1, SMCHD1, VSIG4, EFNB2, DIP2B, EZH2, AGBL4, DIAPH3, MAP2K1, DAAM2, BCL2, PREX1, LRRK2, L3MBTL4, KALRN, MGAT5, RAB10, DENND1A, EGFR, CCND3, ADAM10, ASAP1, SEMA3D, DOCK2, NFE2L2, PARP14, CYRIB, CNOT1, SEMA3A, PRKD1, EPB41L3, PRKDC, PHIP, VAV3, PTPRS, LCOR, BMP2K, CUX1, PIEZO2, ENG, FYN, IKBKB, PDE4D, CHL1, TCF7L1, ALOX5, PTPRC, PAK2, MAN1A1, HIP1, GHR, SKAP1, IQSEC1, PITPNC1, PKN2, RTN4, MGLL, ESR1, BCL11B, FARP1, ANK3, ARHGAP42, SMAD6, ITSN1, EPS8, FERMT2, FAF1, PIK3R3, PAFAH1B1, ITPR1, DNM2, MCF2L, SLC12A2, NAIP, ROCK1, RNF144B, MAP1B, B2M, ETS1, ADAMTS12, ARHGAP11B, PRKCH, RNF213, MECOM, CCDC88A, ARHGEF7, FNIP1, DLC1, NCAPG2, GIGYF2, RASGRF2, EDA, RELN, PDGFC, MAPK14, SORT1, ROR2, NIPBL, BRCA1, HEG1, RHOJ, COL4A2, VEGFC, RIN3, HECW2, KIRREL3, ADIPOQ
Column: mmc1.xlsx-ST_6-Unnamed_71
Caption: Multimedia component 1

Genes (113): RFTN1, MYH11, ASPM, MACF1, IQGAP1, NUS1, ARHGAP18, STAB1, EFNB2, PIP4K2A, MGLL, PIK3R3, CCND3, IGF1, PLSCR4, ADRA1A, GRIP1, SMAD6, PHIP, PARP14, ROR2, SEMA3D, FCHSD2, PTK2B, ITPR1, HAS1, MAPKAP1, VEGFC, FYN, PSEN1, MCTP1, FARP1, BBS9, ARIH1, DOCK11, CYRIB, MSR1, MERTK, PDE4D, KALRN, LRRFIP1, AKAP12, DACH1, PACSIN2, HTT, CHST11, CLMN, RBPJ, FAF1, CHL1, AP3B1, NRXN1, RAP1A, DYRK1A, SMCHD1, ARHGAP15, PDGFC, STAT4, DAAM2, HNRNPA2B1, CR1, FERMT2, RAPGEF1, MAN2A1, MAP2K1, EZH2, GJA5, KIRREL3, EGFLAM, FUS, RRAS2, SPRED1, CDK19, LRRK2, ROCK1, FGD4, MAPK14, APP, PAK2, CELF1, PECAM1, BCL2, SEMA6A, RERE, EGFR, DISC1, SPECC1L, XRCC5, TANC2, MAP3K3, SOS1, NCOR2, RPS6KA2, CDK5RAP2, FLT1, PRKD1, GRK5, NSD1, PRKDC, HERC1, PRKCH, SETX, MYH9, RASA1, GTF2I, VPS13D, PTPRC, LIMS1, CCM2, DGKD, CBL, FNIP1, MAPK8
Column: mmc1.xlsx-ST_6-Unnamed_72
Caption: Multimedia component 1

Genes (120): APOLD1, PPP2R5C, ASAP1, GIGYF2, APP, EPAS1, DENND2A, PAFAH1B1, PTK2B, SEC14L1, NCOR2, ABLIM3, DNAJC13, BCL2, GRB2, PTPRF, HIF1A, MAPK1, MAPKAP1, FAF1, RHOBTB3, RRAS2, CNTRL, NRP2, RTN4, PIK3R3, CELF1, RASGRF2, HTT, MAGI2, PCSK5, VEGFC, RAB31, FMN1, NFAT5, CDK5RAP2, PSEN1, MTDH, PARD3, IRAK3, IKBKB, ASH1L, SOX5, RB1, PAK2, PTPN2, IQSEC1, ADAM10, RREB1, PRKCH, ATG7, KIRREL3, ATAD5, PIK3R5, EPB41L3, FYN, PHACTR1, ATM, STAT4, PITPNC1, IQGAP1, ADAMTS12, RBPJ, RIN3, SRGAP2, FARP1, LIMS1, DIAPH2, GRB10, DOCK10, MECOM, PLCG2, MAP2K1, POLQ, PPP6R2, DISC1, CUL3, MYO5A, FNIP1, SRPK2, SYK, NRXN3, IRS2, HEG1, FCHSD2, RELN, SPG11, SMAD1, CIT, RUNX1, RAB7A, SEMA3A, PTPRC, ETS1, FGD4, FMNL2, SPRED1, DOCK5, MGAT5, LAMA4, CYRIB, DACH1, MCTP1, PKN2, FERMT2, RFTN1, EMB, NRXN1, EPS8, MVB12B, COL4A1, PDE4B, SOD2, PHACTR4, SEMA6A, CLEC7A, STIM1, GUCY1A2, PTPRE, ROR2
Column: mmc1.xlsx-ST_6-Unnamed_73
Caption: Multimedia component 1

Genes (115): PRKCA, PTK2B, IFI16, BIRC6, CUX1, PARP14, ROCK2, RB1, FARP1, DIP2A, MTSS1, HNRNPA2B1, TSPAN5, PKN2, CTSB, RELN, BNIP3L, RRAS2, SRGAP2, DNAJC5, HERC1, APP, ZBTB20, PIK3R5, MERTK, SOS1, FRYL, VAV3, ITPR1, ELK3, PDE8A, PECAM1, PTPN2, PTPRC, ADAM10, ATG7, RAPGEF1, NRXN3, GRK5, PTPRS, PRKDC, RBPJ, KALRN, CIT, IQGAP1, VWF, MAP1B, EPB41L3, RHOJ, LIMS1, RUNX1, DIP2B, NRXN1, FNIP1, CLEC7A, ZFP36L1, BBS9, PTPN14, ATAD5, STAB1, ADIPOQ, MAPK14, PARVA, PAFAH1B1, SSH2, NAIP, ZDHHC14, FYN, HTT, SYK, DLC1, ROCK1, MYH9, SEMA3D, PRG4, ARID2, FOXO1, NCOR2, PIP4K2A, CR1, MAPK1, RAB10, RAB31, COL4A2, PSEN1, FMN1, CLASP1, DOCK2, PPP6R3, ITGA1, STAT3, NEMF, JARID2, SOD2, PDE4B, CDC42SE2, ITGA6, NCAPG2, JAK2, PAK2, PITPNC1, MECOM, ADAMTSL1, GIGYF2, SMAD6, BCL6, GRB2, SGK3, RAP1A, MYCBP2, RASA1, SLC12A2, ANO2, MAGI2, MSR1
Column: mmc1.xlsx-ST_6-Unnamed_74
Caption: Multimedia component 1

Genes (112): MGAT5, STAT3, MTSS1, MERTK, ROCK1, MACF1, FLRT2, PRKCB, NUS1, PABPC1, SMCHD1, DOCK10, DAAM1, RREB1, HP1BP3, PTPRB, NIPBL, FGD4, GUCY1A2, VAV3, RNF213, ACTR2, PIP4K2A, EGFLAM, MCU, RTN4, PCOLCE2, BCAS3, APP, STIM1, PARVA, SOD2, GRIP1, RAB7A, BRCA2, LRRK2, RAB31, PARP14, STARD13, GHR, USP33, SIPA1L1, FOXO1, SPRED1, PDE4D, DYRK1A, MCTP1, DIP2B, SEMA6A, CLEC7A, TAOK1, GJA5, AKAP10, ATM, NRXN3, SLCO2B1, JAK2, DISC1, PREX1, CYRIB, RBPJ, PDE3B, MAPK8, ITGA6, DOCK5, KDM6A, MCF2L, PDGFRB, CUX1, CDH11, PDGFC, RHOJ, CHST15, ASH1L, CNOT1, ENG, RPS6KA2, PAFAH1B1, PKP4, CADPS2, IQGAP2, PBX3, PLCG2, HTT, SRGAP2, F13A1, PACSIN2, ANO6, CTBP2, ATR, ROCK2, EZH2, MAPK14, PSEN1, PTPN2, PRKD1, PARD3, FERMT2, IKBKB, SCLT1, RAPGEF1, TCF7L1, RAP1A, ZBTB20, FER, PHIP, HIVEP3, DNM2, LDLRAD4, HERC1, PTK2B, RASGRF2
Column: mmc1.xlsx-ST_6-Unnamed_75
Caption: Multimedia component 1

Genes (114): PDE1C, HOOK2, PLXNA2, EGFR, PDGFC, STAT3, RIN3, PTPN2, PRIM2, RFTN1, PARD3, DGKD, PRKDC, PTK2B, CCND3, PIK3R5, MYO5A, CBL, ATR, L3MBTL4, SYK, BRIP1, FMNL2, PLCG2, GRIP1, PLIN5, ABR, CUX1, ATP2B1, HECTD1, VEGFC, BCL11B, PARP14, PRKCB, RGL1, SMAD1, PLA2G5, PHACTR1, PLXNA4, F13A1, SDCCAG8, ZSWIM6, PIP4K2A, ROCK1, MAP2K1, SSH2, FRMD6, SGK3, MERTK, IGF1, NCOR2, ARID2, EFNB2, KATNBL1, SOS1, SIK2, ACTR2, IFI16, AKAP10, NFAT5, ELK3, CALCRL, HIF1A, RNF144B, HECW2, ITGA6, PDE8A, HEG1, SETX, PIK3R3, PTPRC, CUL3, RUNX1, MCU, RREB1, RBPJ, ETV6, MTSS1, PSEN1, ADAM12, ANK3, RAP1A, TAOK3, FARP1, FLT1, IQGAP1, IKBKB, NFATC3, TTC17, EIF4G3, ECE1, EXOC4, MAN1A1, BCL6, STAT4, ZFP36L1, MGLL, CHST15, SEMA3A, EHBP1, PIK3C2A, PPARG, CR1, SLC12A2, PAFAH1B1, RASGRF2, RB1, LRRK2, FYN, PDE4B, NSD1, DISC1, MECOM, EPS8
Column: mmc1.xlsx-ST_6-Unnamed_76
Caption: Multimedia component 1

Genes (118): RAB31, SIPA1L1, SMC4, MYH9, CCDC88A, IRAK3, RAPGEF1, ATG7, REV3L, HAS1, PTPRC, EXT1, IKBKB, MAPK10, SORT1, JAK2, SRPK2, SRGAP2, GRIP1, HECW2, PPP2R5C, BTNL9, STAT4, SPRED1, PTEN, PTPN14, SMAD6, NFE2L2, PLXNA2, ZNF609, ZBTB20, NIPBL, LRRFIP1, EZH2, GRK5, ACTR2, TSPAN5, PTK2B, CDK5RAP2, FCHO2, BCAS3, MAP2K1, CUL3, LRRK2, SH2B3, ATR, FYN, RASA1, MGAT5, RB1, PKP4, VAV3, PAFAH1B1, PTPRS, PDGFRB, MCU, ITGA1, GRB2, STARD13, DKK2, GRB10, PPARG, PAK2, PIK3R3, MAPK14, PXDN, ADAMTSL1, SLC12A2, KALRN, ITPR1, ASPM, USP9X, FGD4, FLRT2, SPG11, AGTPBP1, MRC1, ATRN, SEMA3D, PIK3C2A, LIMA1, DOCK10, UBE2D3, DYRK1A, SEC14L1, STAB1, PTPN2, PDE4B, RUNX1, MAN1A1, MAP3K3, PELI1, PPP6R2, MERTK, RAP1A, ESR1, CD247, PHACTR4, ROCK1, PSEN1, PTPRE, ADAMTS12, EPAS1, LSM14A, IGF1, ABCA1, CHL1, CDH19, ADAM10, ETV6, HSPG2, FERMT2, BARD1, RFTN1, STOX2, PHACTR1, CTDSPL2, IQGAP1
Column: mmc1.xlsx-ST_6-Unnamed_77
Caption: Multimedia component 1

Genes (118): BARD1, CDH11, SLC12A2, PHIP, PLA2G5, ADAMTSL1, CIT, PHACTR1, MAP2K1, HIP1, PTK2B, RAPGEF6, PTPRB, PHACTR4, AKAP12, CYRIB, ITCH, RERE, ADIPOR2, PRKCB, AP3B1, PRKDC, SLA, PTPN14, MAP3K2, SPRED1, HERC1, GUCY1A2, RASA1, JAK2, HIF1A, ATAD5, PPP6R3, PCM1, RREB1, ERC1, PTPRE, PIAS1, KIRREL3, AGFG1, CELF1, PELI1, DIP2A, SETX, PRKD1, SYK, IQSEC1, DKK2, RAP1A, MAPK1, ZNF521, LRRK2, GRB2, SEMA6A, CHST11, PDGFC, DOCK9, BIRC6, TCF7L1, MID1, PARP14, PAFAH1B1, IRS2, RBPMS, RALGAPA2, CUL3, SMAP2, IL1RAPL2, PDE4D, SIPA1L1, NFAT5, PARP8, VWF, MGAT5, MSR1, FRMD6, KIAA1217, ROCK2, HIVEP3, VAV3, PIK3C2A, SRGAP2, BCAS3, PITPNC1, RNF13, ABCA1, FNIP1, RASGRF2, MERTK, AGTPBP1, FABP4, ATG7, SEC14L1, ITSN2, SMC5, CD163, ZDHHC14, ATM, SKAP1, ADAM12, HTT, SLIT3, STAB1, KALRN, STIM1, MDFIC, FAF1, RUNX1, NOSTRIN, RNF213, ETS1, WWOX, SOS1, EZH2, SSH2, RAB10, ITGA1, ENG
Column: mmc1.xlsx-ST_6-Unnamed_78
Caption: Multimedia component 1

Genes (110): PRKCH, B2M, MAGI2, SPRED1, ATM, F8, VEGFC, MECOM, SMCHD1, VWF, PPP6R3, SYK, HTT, CDH11, BCL2, MID1, SIPA1L1, FNIP1, ACAP2, RAPGEF1, PDGFC, DYRK1A, PTPRB, SMAD1, KALRN, FLNB, HECW2, RTN4, CRIM1, BIRC6, RB1, PIK3R3, MAPK14, ARID1A, ROCK1, RFTN1, RELN, ADIPOR2, BTNL9, PTPN2, MAN2A1, RGS5, PIK3C2A, LIMA1, MAP2K1, APP, BUB1B, ALOX5, PXDN, KIRREL3, NRXN1, FLT1, SMAD6, ECE1, F13A1, LSM14A, PHIP, ZNF609, STIM1, PDE8A, ACVR1C, RAP1A, PREX1, SAT1, TBC1D14, ARHGAP11B, ATXN1, IKBKB, ANK3, MAPK1, PPP2R5C, PELI1, SNX6, BRCA2, ADAMTSL1, CLEC7A, ADAM12, FYN, PAK2, EFNB2, PLCG2, CLEC2D, CTSB, MYO5A, LRRK2, PRKDC, MAP3K3, ROCK2, ZNF521, FANCI, SGK3, LONP2, HP1BP3, ANGPTL4, TAOK1, AKAP10, IGF1, MGAT5, PSEN1, JAK2, PTPRE, SMG1, RBPJ, CADPS2, DGKD, RRAS2, ATF6, PTEN, MYH11, RREB1
Column: mmc1.xlsx-ST_6-Unnamed_79
Caption: Multimedia component 1

Genes (114): SBF2, MAP3K8, PHIP, CR1, KDM2A, STAT3, SYK, EIF4G3, PITPNC1, PTPRC, ADAMTS12, B2M, RPS6KA2, ZFP36L1, SSH2, RNF130, SNX9, MYH9, SMAD1, CDH11, ANGPTL4, FBXL5, RNF152, RBPMS, ITCH, MAP2K1, EXT1, FLT1, FRYL, BCL11B, RUNX1, NAIP, ATM, HIVEP3, RELN, MRC1, CAB39, MAN1A1, PLXNA2, BCL2, VWF, LRRK2, PDGFRB, ECE1, PSEN1, RAB10, BUB1B, KALRN, FER, SEMA3A, TANC2, ARID1A, USP15, AP3B1, RAPGEF6, NCOR1, FRMD5, NRXN1, ACTR2, CGNL1, PAFAH1B1, PRKCB, ADAM10, TAOK3, RB1, ITGA1, STRN3, SRGAP2, PTK2B, ITGA6, PARVA, DNM2, STAT4, PDGFC, VAV3, RNF144B, CADPS2, ADIPOQ, SLC1A3, FYN, CCM2, TBXAS1, MACF1, ATR, SAMHD1, RAPGEF1, RBPJ, NFATC3, RTN4, MLXIPL, ABCA1, RBL1, LPL, LSM14A, CCNY, BCAS3, NRXN3, IQSEC1, CUL3, PBX3, RASGRF2, PTPN2, PRKDC, RASA1, PRKD1, FOXK2, MAPK14, ANLN, ATXN1, EPAS1, IQGAP1, ALOX5, ARID2, SCAPER
Column: mmc1.xlsx-ST_6-Unnamed_80
Caption: Multimedia component 1

Genes (109): CALCRL, ACTR2, AP3B1, SH2B3, ROCK1, RGS5, LRRK2, CEP152, APBB1IP, ASH1L, KIAA1217, PIAS1, ENG, SMAD6, CD247, RFTN1, CTBP2, MTDH, ACVR1C, PAK2, FNIP1, RHOBTB3, CUX1, RAPGEF1, MACF1, MERTK, DISC1, KALRN, COL4A1, NRXN3, MAPK8, PKP4, RASA1, TBC1D14, CADPS2, RNF213, ITGA6, ECE1, VEGFC, DENND1A, ANO6, MYCBP2, GRB10, EXT1, MAP2K1, GJA5, BRCA1, RUNX1, DYRK1A, CAMK1D, AKAP12, STOX2, PTK2B, ASPM, ALOX5, RAB7A, CAB39, SMAD1, BCAS3, ARHGAP15, USP15, PCM1, CTSB, SYK, RNF149, SEMA5A, ARHGAP18, KIT, ATG7, MAPK1, PTPN14, STAT3, SEMA6A, ATXN1, RPS6KA2, ERG, PSEN1, JAK2, AGTPBP1, PIP4K2A, PLA2G5, BCL6, PPARG, PCSK5, ANGPTL4, MAP3K3, PREX1, SIPA1L3, BCL11B, EZH2, ZBTB20, GIT2, PDGFC, CCND3, ARID1A, USP9X, MSR1, NIPBL, ERC1, RBM47, SOS1, PRKCA, ARID2, SDCCAG8, SSH2, TACC3, PRKCH, NHSL1, RAP1A
Column: mmc1.xlsx-ST_6-Unnamed_81
Caption: Multimedia component 1

Genes (120): ALOX5, HTT, SMAD1, PSEN1, DISC1, DOCK10, SMG1, NSMCE2, F8, PTPN2, PAG1, PIK3R5, CYRIB, RB1, MAPK1, RASGRF2, ERG, CUL3, ATF6, PUM2, MYO5A, RAB31, UBE2D3, DENND4C, BCL2, LRRK2, SH3RF1, YAP1, ZBTB20, ASPM, TBC1D22A, FAF1, PLXNA4, DAAM1, MAP3K3, VAV3, ATRN, AGTPBP1, MAP2K1, USP9X, SAMSN1, TANK, JARID2, TAOK1, MRC1, APOLD1, BCL11B, NRP2, SLIT3, ABCA1, ATAD2, DKK2, ADAM12, NFAT5, MAPK14, ATP2B1, GJA5, RHOBTB3, VEGFC, SNX13, SEC14L1, PSMA1, SIPA1L3, CHST11, ANLN, PARP14, EZH2, MACF1, SP3, ROCK1, ITGA1, PRKCB, EGFR, ITGA6, ZNF609, SYK, PECAM1, RNF152, PTBP3, PTPRB, MTMR3, PCM1, PIK3R3, PTK2B, NIPBL, ZEB2, PTEN, SPRED1, APP, CAMK1D, ZDHHC14, PTPRC, B2M, CBL, CD96, COL4A2, USP33, ADAM10, GRIP1, PKP4, DIP2B, ADIPOQ, ROCK2, SCLT1, BCL6, DOCK2, TSPAN5, NUS1, KATNBL1, ABR, ARID2, PRKDC, RNF130, EMCN, GIGYF2, PRKCA, EXT1, HEG1, CLASP1, CCND3
Column: mmc1.xlsx-ST_6-Unnamed_82
Caption: Multimedia component 1

Genes (117): SNX9, CBL, NHSL1, AP3B1, APP, SDCCAG8, ASH1L, PELI1, ADIPOR2, DGKD, HIP1, ACTN1, BCAS3, MTSS1, FLT1, PTPRE, AOAH, PSEN1, RAPGEF1, DOCK10, HTT, RNF213, PPARG, MAPK8, SLC11A1, KALRN, SEMA5A, SOS2, PLCG2, CCDC88A, KIAA1217, ATG7, TSPAN5, NSF, ITSN2, ELK3, RAB7A, PTPRF, PRKDC, MYCBP2, AGBL4, SH2B3, MAP2K1, PKP4, MAP3K3, VWF, ZBTB20, FANCI, ANLN, ADAM10, ACTR2, PPP6R2, STX3, MAPK1, KIF11, ROCK1, ESR1, SETX, FERMT2, ANK3, RNF149, ATAD5, CDC42SE2, RNF144B, ACAP2, FNIP1, VAV3, ARHGAP18, PRKCH, FLNB, DKK2, EDA, PTK2B, PTPN2, IKBKB, PHACTR1, COL4A2, CYRIB, SRPK2, VPS13C, MERTK, TBCK, TAOK1, ATP2B1, PGM5, HIF1A, WWOX, LRRK2, XRN1, PAFAH1B1, EFNB2, EHBP1, CBFB, NRXN1, RFTN1, ATP9B, ETS1, RBPMS, DOCK8, SYK, DISC1, FYN, HSPG2, FOXO1, ZNF521, CHST11, ANO6, NAIP, ATRN, RASA1, ROCK2, CCND3, RAP1A, ABR, STK39, DOCK2, RBPJ
Column: mmc1.xlsx-ST_6-Unnamed_83
Caption: Multimedia component 1

Genes (112): PSMA1, PTK2B, PLXNA2, MACF1, ADAMTSL1, SETX, ALOX5, MGAT5, MECOM, BRCA1, DNM2, CDK19, ATF6, SP3, MERTK, CRIM1, BCL2, ZEB2, SAMHD1, NCOR1, AGTPBP1, ETS1, CTSB, RB1, CLASP1, LEPR, IGF1, ACVR1C, DOCK10, FBXL5, SNX9, PHIP, GRB10, NUS1, HTT, RNF13, PTPRS, IQGAP1, APOLD1, CHL1, PRKD1, ARHGAP15, ANGPTL4, ATM, STAB1, CCDC88A, RELN, EXOC4, ACTR2, FERMT2, PARP8, PDGFC, SMAD6, NAIP, SEC14L1, SNX13, ATR, RALGAPA2, NRP2, ARID2, PPP6R3, LSM14A, ABCA1, SLC11A1, SRGAP2, ITGA6, APP, BRCA2, PAFAH1B1, FYN, RAB10, CDH11, IFI16, TAOK3, NFKBIZ, HECW2, SH3RF1, RGS5, ASPM, AGFG1, ARHGAP6, DAAM1, RREB1, ASAP1, SPG11, PTPN2, MCTP1, MAP2K1, ROCK2, PSEN1, EZH2, MGLL, MAPK1, PAK2, AP3B1, AVL9, EPAS1, HEG1, XRCC5, ASAP2, ETV6, ZDHHC14, ATF7IP, DKK2, DOCK9, SPRED1, MAPKAP1, GTF2I, FER, PTPRC, RAP1A, NRXN3
Column: mmc1.xlsx-ST_6-Unnamed_84
Caption: Multimedia component 1

Genes (106): MYO5A, PTK2B, PDE3B, XRN1, CADPS2, ATR, BARD1, NAIP, MYH9, MAPK14, PIK3C2A, ITGA1, PRKCB, EMCN, CDK5RAP2, ABR, PBX3, IRAK3, ADAMTS12, KIT, RHOJ, SKAP1, MMRN1, CDK19, TBCK, ASH1L, AP3B1, RAP1A, PTGER3, HECTD1, ATF7IP, RNF213, MECOM, FERMT2, NRXN1, ELK3, STK39, DKK2, ZFP36L1, PSEN1, MAPK1, RPS6KA2, COL4A1, DOCK8, RBPJ, ATM, IFI16, PTPN14, ARHGAP11B, MGAT5, TBC1D5, AGTPBP1, EXT1, RNF152, IKZF1, BCL11B, FLNB, IKBKB, IQSEC1, EZH2, ATXN1, SYK, RELN, RBL1, CDH11, MAST2, PAK2, RERE, ADIPOQ, RAB31, ATRN, PIK3R3, BRIP1, UBE2K, ARHGAP18, ETS1, MAP3K3, PHACTR1, SOS2, DOCK9, VEGFC, ROR2, PPP2R5C, SRGAP2, PIK3R5, RAB10, SRPK2, EFNB2, FNIP1, SNX6, SLC11A1, ESR1, STIM1, PRKCA, HIVEP3, CR1, CYRIB, RB1, SH2B3, PRKDC, DIP2B, FYN, ARHGEF7, CAMK1D, ITPR1, PGM5
Column: mmc1.xlsx-ST_6-Unnamed_85
Caption: Multimedia component 1

Genes (110): SPRED1, CAMK1D, RAP1A, DKK2, IRS2, GRB2, ARHGAP18, STAT3, MAPK8, TAB2, PRKCH, ROCK1, USP15, PIP4K2A, HP1BP3, MBNL1, STAT4, KCNIP2, PCM1, PARP14, RELN, PLIN5, MCF2L, IQGAP1, STIM1, APOLD1, PSEN1, ECE1, BRCA2, DNM2, CLEC7A, IKZF1, ASPM, ARID1A, SNX13, NAIP, TBXAS1, RBPJ, RTN4, LGR4, EPAS1, PRKCA, RAPGEF1, ATR, ZEB2, BRCA1, PTPRF, CCDC88A, GIGYF2, ZFP36L1, HYCC1, DISC1, AVL9, STARD13, PRKCB, ADAM10, CCND3, ADIPOQ, BCAS3, PDGFC, ACTN1, MAST2, RAB7A, IGF1, DAAM2, HECW2, IL6ST, ABCA1, PTPRB, MYH9, FRYL, IRAK3, ITGA6, PHACTR4, MCTP1, CIT, SRGAP2, RB1, L3MBTL4, B2M, ARHGAP6, NFAT5, JAK2, RNF213, FERMT2, NRXN3, TAOK1, FRMD5, C2CD5, STAB1, SEMA5A, SRSF4, ANO6, LIMA1, EFNB2, PTK2B, FYN, CDK5RAP2, AP3B1, CCDC14, MAPK1, DYRK1A, MERTK, ARHGAP11B, SEMA3A, COL4A2, EGFR, LAMA4, MELK, PECAM1
Column: mmc1.xlsx-ST_6-Unnamed_86
Caption: Multimedia component 1

Genes (115): PLCG2, ARHGEF7, ROCK1, PECAM1, PIK3R5, CLASP1, CDC42SE2, SAMSN1, ARHGAP18, EPAS1, PTK2B, PNPLA2, CIT, IQSEC1, PARVA, TAOK3, ASH1L, ZNF207, TAOK1, CCND3, PRKCH, PDGFC, MECOM, ARID5B, MYCBP2, FLRT2, AGTPBP1, ATRN, MAPKAP1, PELI1, KALRN, CBFB, PTPRS, VPS13C, RAPGEF6, MTDH, EDA, MAPK14, BACH1, SMAD6, RFTN1, SEMA3D, DISC1, HTT, RGL1, IRAK3, CCDC88A, MGLL, MYO1F, ZBTB20, RPS6KA2, C2CD5, IKBKB, ITCH, LRRFIP1, PTPRC, LAMA4, PIP4K2A, BCL2, FER, RB1, BUB1B, RAP1A, CGNL1, CBL, RNF149, SH3RF1, APP, PKN2, SLIT3, STRN3, EXT1, STARD13, SOS1, ERC1, FOXO1, KIT, RCOR1, BCAS3, SAMHD1, F13A1, SPRED1, ARID2, NCAPG2, CR1, GTF2I, ST6GAL1, CHST11, MAGI2, DOCK8, GJA5, HIP1, DOCK9, PSEN1, CLEC7A, ARID1A, CAMK1D, STIM1, HIF1A, PTPRE, IKZF1, BCL11B, DACH1, MBNL1, XRCC5, SYK, ERG, SEMA6A, EFNB2, SNX6, ASPM, ATAD5, LDLRAD4, CRIM1, PRKCB
Column: mmc1.xlsx-ST_6-Unnamed_87
Caption: Multimedia component 1

Paper: PMC10770621 (part 4 of 11)
